Paper: PMC2628677 (part 5 of 5)
Gene lists read by software from the paper's tables and supplementary files (Rummagene). Names were converted to human gene symbols, whatever the organism studied; row order is not kept.

Column: 1755-8794-2-1-S1.xls-HapMap_500kb-HUGO
Genes (2251): PUS7L, GSTM5, FKBP9, SMPD1, HOXC4, UROS, SURF6, FOXA3, PIGQ, PCSK2, PNPLA3, ATP6V0E1, KLHL20, NPW, FSTL5, PLXDC2, FKBP1A, CCDC92, MRPL42, SAMD12, UBA52, WASHC4, FBXO44, EIF4A2, FAM234A, FABP7, ARID5B, ANGPT2, TIMP2, FNDC11, TGFA, TMEM44, TAF13, ACSS2, SIGLEC6, SLFN5, ACP2, PCP2, YWHAB, PEBP1, MRFAP1L1, DCUN1D2, KCNQ2, CCDC8, MECR, SP4, BACH2, CILP, OR52J3, KRT81, TMEM200A, CDC42SE1, ITGB2, TRMO, CAMK1D, YIPF5, TRPM7, SPINK7, SNAP29, PPWD1, SPSB2, PMM1, SULT2B1, CNOT9, MRRF, CFAP91, MTNAP1, MASP2, DNAJB2, FDPS, RNF167, CCDC32, CNN2, VPS11, ZFYVE21, PBX2, COL20A1, AGL, HIPK2, ACOT4, NDUFS1, TESPA1, NF2, SUSD1, GYPE, NCAPG, DGLUCY, CD38, MRPL28, RASSF2, TTC24, SCNN1A, IQCE, ARV1, FLYWCH1, HEXD, TACC2, TMEM50B, TAMM41, FANCM, SLC22A23, CLEC3A, ACP6, LEMD2, CCDC89, MTERF3, FAM13A, MRPL32, EPHX3, GAD1, AMPH, NSUN4, ZNF587, PIGF, ZBTB38, HS3ST3B1, SPTLC2, SFSWAP, LRRC28, LRRC23, APOBEC4, CYP2F1, IRF8, LCE1E, CIB1, NMRK1, PPP2R3C, AP3M2, LSM6, ADORA3, GTF2H4, CRTC2, DPH3, LCE1B, COLEC11, FDX1, UQCC2, EPAS1, NLK, RXRA, TSPAN32, RIMS2, TGM5, CDKN2A, RUNX3, PLXDC1, UMPS, HLA-DOB, UROC1, B4GALNT3, HRH1, C3, FOXH1, TTC19, DCHS2, SLC35G1, EIF5A, REG3A, ABRACL, CFAP43, NSMCE2, MTARC2, AKNA, ZNHIT6, RPL8, TM2D2, HBQ1, SPACA1, VWA5A, GCSH, DPH2, WBP2NL, FBXO11, PRKD1, WNT10B, TBC1D15, EFHB, SCMH1, MMP25, ADAM33, COX11, KIAA2013, IGFL1, TTC7B, EDEM1, MKRN2, CIB3, RAB15, ZNF516, ZSWIM1, OXER1, DGKQ, MEF2D, MED8, ST6GALNAC4, MTTP, LARS2, CCHCR1, GEMIN4, ENTPD1, FAM81B, FANCC, CSDE1, MMAB, ATG16L1, SSBP4, HASPIN, NHLH2, CACNA1G, TCIRG1, TMEM14C, PHF2, GSDMD, CREB3L4, GPR39, ARFIP2, RFX7, PTER, DELE1, ANKRD36, FGF9, DYNLRB2, PLXNA1, ENC1, LSM11, RPS27L, SLC31A2, ZNF510, ADCY9, LRRC57, PGS1, TOM1, STK4, ENAH, TCF15, LPA, FAM194C, TLR1, STAT6, CFAP36, LAPTM4B, CSNK1D, NLGN2, AP1AR, MCOLN2, CSNK2A1, C19orf47, GPBAR1, BPIFB2, CCR8, VIPR1, PFN2, POLR3F, SULT4A1, PLCB2, TBC1D1, H2BC17, ZNF324, DYNC2I1, GAMT, MGAM, B3GALNT1, GSTZ1, TDRD7, RARB, GCK, MYBPC2, RAB14, POLR1F, RPLP2, EMP3, MAP2K2, INTS11, ABCA6, DTNBP1, C4orf33, BIRC7, BTBD3, UBA7, BLOC1S2, APOLD1, UGT2B11, TIE1, CHST11, EXOSC6, IQCB1, C9orf57, NR1D2, MRPL54, KRT86, GPATCH3, ARHGAP45, ANG, ZNF79, SERPINB10, OTUD7A, ABITRAM, CACNG3, POLR2E, IVD, GDAP1, TXNDC5, ILF3, LARP1B, OR2S2, SSR1, TMPRSS2, NCAPD2, CDS2, HLA-F, PDE1B, SLC2A7, DIPK1A, MTCL2, IGSF9, ELP5, MRPL36, GIPR, RNASE6, GNPAT, MCF2L2, CDHR5, DEFB129, AHSP, TSG101, POLE4, MANSC1, GRK5, IL2RA, KIAA1217, REST, SGPP2, SLC44A2, MAEL, IGF1R, BACC1, FMNL2, ING1, ATP23, NDOR1, ITSN1, ZNF263, THSD4, ASPM, LMNTD2, CCAR2, MED16, FARS2, FAM50B, GATA3, CDK2AP1, IFT74, TFG, OVGP1, CHTOP, FBXO7, DGUOK, MICA, PAPPA, NT5C3B, RIBC2, ACOX3, EIF2B2, C6orf47, ACTL6A, ANGPT4, PEX7, CLDN11, THOP1, IGSF22, HABP4, ANP32A, OR1E1, ATF7IP2, RPUSD4, SERPINB9, LDLRAD1, KIRREL3, TAF3, CHMP4C, CLGN, IRF6, C1QTNF6, MANEAL, FABP6, MEGF11, COMT, LTC4S, BCR, CXXC1, WDR17, AFF1, PYROXD2, NDUFA10, TCP11, HPCAL1, FGF12, PBX4, DNTTIP2, NR2F2, RNF138, DHX38, PIGP, CACNA1S, ZNF211, RIGI, TRIB2, HTR3C, RHOQ, ZNF605, DIDO1, NPAS3, SPMIP4, ZBTB12, SLC17A2, SETD7, SMYD4, SMG6, DENND3, ARHGEF3, TNPO3, PCYT1A, STARD13, RCHY1, PPFIBP2, AVPI1, SCFD2, KLF7, PVALB, UGGT1, ZBTB14, DUSP18, TAF4B, SLC24A4, CSNK2B, CCDC15, INSIG1, CDC123, TULP2, TAF5L, C20orf204, KANK3, TMEM65, ZNF787, KCNN1, XRCC1, LPGAT1, SPI1, TEX10, CCN4, ZNF687, LMBR1, TBKBP1, SBNO2, GNMT, KIAA1958, FOXC2, MTFR1L, AP3S2, DHDH, NAPRT, CDC7, NOL6, MYORG, CPNE4, YWHAZ, FZD6, WBP1L, HSD17B12, CD47, HIRA, IGFLR1, NPTXR, GPRC5B, DST, PCDHGC5, DPPA2, ZNF550, NTPCR, RIN2, HAPSTR1, ARFIP1, CACNA1D, LLGL2, HEG1, LZIC, COPS8, YEATS2, RGS16, TCF21, IQSEC1, PXDN, TTYH2, CAV1, AQP11, OTUD3, CDH26, ZNF701, PLEKHO1, BBS2, EED, NEIL2, HLA-C, SNAP47, DDAH2, PRKAR1B, PSMG1, ANKRD33, MUSTN1, CLEC4A, CHEK2, TYW2, RAD17, CTSW, COL16A1, SLC71A1, CTSH, CCDC17, TNIP2, LDHC, NIPAL2, UTS2, BTBD2, FCRLA, ATP1B3, TIRAP, OLIG2, WDR62, IFNAR2, HNRNPL, PTPRM, OLFML1, CHIA, TMPRSS11B, ZNF45, KLF11, SGCZ, CNGA4, RPS12, GJC1, ERCC8, CDC42BPB, FOSL2, CIPC, SUMF2, C3orf52, SQSTM1, ARFGAP3, GLT6D1, TIMM22, ZNF22, ABHD11, DTNB, TNFRSF13C, CAMK2D, HLA-DRB5, DNAJC14, NFATC1, NFYA, DPYSL4, RRAGA, EIF2AK1, NSL1, MDGA1, NUDT13, ZNF324B, VASH1, OXT, MYOM2, GET4, KCNJ14, BICRA, ZFYVE19, THOC7, SAMD10, ABCC4, SCAF8, FAM209A, TRIM13, CAPZA3, CCDC18, APTX, NTSR1, ART1, ANAPC13, CCS, TAPBPL, STK33, NXPH3, ZNF155, LST1, CRLS1, TACR1, ATXN10, RAD51B, MED17, COMMD6, FBXO43, RUSC2, RTN4, MYH4, CTSK, ETNK1, CCDC3, TMEM107, HSF5, PSEN1, HK1, LRRC14, RCL1, STK3, DLL1, CTBS, LRP2BP, MKI67, CRBN, NSUN2, MED29, PEX14, EVX2, POU5F1B, LYPD1, NEDD9, ARL4C, CCT6B, HHLA2, POMZP3, C17orf58, ALKBH5, FKBP8, MXRA7, KCNT1, ANO5, CLDND1, TMC8, SLC37A2, STYXL1, OTULIN, ST3GAL3, SLC35G2, SLC29A1, MIA2, CTNS, KCNT2, ENPP4, RBMS2, CCSER2, H4C12, NEK11, CDC42BPA, S100A3, OR8J3, C21orf91, FLNB, ARSB, PAPSS2, ZNF551, ACTR2, CSTF3, MMACHC, AKAP7, PARP12, RGSL1, JSRP1, TRIM35, PPIL1, GNPDA1, ZMYM5, PRCP, SHMT1, IQCK, SH2D5, JAM2, PPP2R1A, SYNGAP1, SGK2, WNT2, GFRA1, PLA2G2A, KRAS, REXO1, CAPG, PPP1R3B, COMMD9, CYB5D2, RPRD1B, DDX51, TSPAN10, ECE2, TSPAN1, HERC1, CRNKL1, SERTAD3, ARMC12, NPC1, AKT2, NAAA, POFUT2, TRIM4, SNTB2, KCNK3, COL4A1, ZNF217, VPS28, PIP5K1C, PLGRKT, PACS1, CIAO1, RGS3, AMACR, ABHD10, TLR10, CPNE5, CCND2, CLNS1A, TRIM31, WARS2, NALCN, FARP2, FAAP24, NEBL, DCTN5, SYNGR3, ZNF28, ZNF784, WDR7, TEAD2, PMFBP1, HDAC10, TMEM41B, GUF1, PTEN, ELMO1, SEC22C, TTC9, DUS3L, FBXO32, EIF4EBP1, CYP4B1, SLC7A5, PHYH, PYGO2, ERAL1, EMILIN3, UGT2A1, KGD4, FBXW8, CENPM, SERPINB1, FLI1, FEZ2, TAF12, SUN5, MEPCE, POLR2J, IDH3B, ORAI2, MCPH1, CDKN1A, HMGA1, SEC16B, ZBTB20, IGFBP7, ASTN1, CENPQ, ASF1A, RXRG, CTSC, GLUL, RIC3, CPT2, VAC14, PDE4A, UQCRH, CPNE8, MOB1B, ZSCAN31, HIBCH, S100A4, DMAP1, ADGRG3, DOK4, PRKCI, GIGYF1, LRBA, ZSWIM5, DCAF16, GTPBP4, ST8SIA5, ADAMTS13, DGKE, SLC9D1, B4GALT6, RPS9, CTSD, CAT, CA13, SCLY, ARSA, MRPL27, SPATC1L, STAG1, CEP112, MTMR6, BLK, CACNG2, STARD10, OR51B6, FGFR2, SEMA5B, ALDH5A1, TRPM2, UBE2Q1, CCT8, FMNL3, ORMDL1, EXTL2, SMARCE1, GPANK1, GMEB2, PHC2, WDR35, MIX23, CIITA, GNAO1, CTNNA2, TPH1, MEAF6, SDF2, PELO, PPP2R5A, MIEF2, C1orf74, LACTB, S100A6, SLK, CNOT4, GDF15, CORO2A, HDAC4, NT5E, ATP1A1, GTPBP3, TMEM80, TBCEL, MRPS14, LRRIQ3, ULK3, EEF1AKMT3, SYF2, NUDT2, NSD3, ZFAND2A, JAK1, CAPZA1, OSR2, PHPT1, TBC1D8, OR51B5, PPP1R26, CRADD, STX8, ST8SIA4, BMP3, PTGFR, PLAC8, CD79B, LTBR, PLGLB2, UBE3B, SPATS1, SART3, CASP8, NR3C2, PPP1R1C, TAF1B, RHOU, SYMPK, NHERF4, DIP2B, APC, GPLD1, ATP5MK, IPO8, URB2, ZNF614, SLC25A26, SLC13A1, CABYR, B4GALT2, RIOK2, IGF2BP2, FGF3, SERPINA9, RPP21, PFN4, CBARP, BAK1, DDIT4L, ZNF283, PCYOX1L, ZC2HC1A, SMPD2, SCAMP3, HAUS5, AKAP10, KRT23, UBE2O, MEAK7, A1BG, PRKRA, LRP3, SPACA7, SPAG7, TPCN2, ST7L, RAB1A, MOCOS, SERTAD2, TMC4, NDUFA7, IL11, ARL17A, RHOH, IGFL3, CFAP184, ZSCAN32, ATOSA, RPN1, DDHD2, ATG7, EPSTI1, KIF12, MAN1A2, RING1, VANGL1, IFIT5, SETD3, MTPN, NT5DC3, CDK3, ERCC2, ZCRB1, MIF4GD, RALBP1, ENOSF1, HMBOX1, TMEM52B, FBH1, STK32C, NKTR, NXPE1, UBE2L3, HSD17B8, PSMB5, RBBP5, TIMP3, CDCA2, CD300A, PDCD11, CD151, ERI3, ADRB2, SESN1, IL23R, BMPER, OPCML, CYTL1, MTARC1, HNF4A, NDRG2, RSPH1, DUSP15, ZNF395, NDUFAF1, DCTD, ADAT2, PLPP1, CHORDC1, ABCB11, SMURF2, NDRG4, ACSL5, TRA2B, ABCA12, SIRPD, HDLBP, SDK1, CR1, PLSCR3, PGM2L1, PLEC, SLFN12, MRPL34, SLX9, CCNE1, SLC35A1, HMOX2, AMFR, SPMIP6, MYL6B, F7, CENPL, PTPN7, ELAVL2, GNG2, KLHDC4, CA5A, ANKRD29, CMTM1, SKAP1, POU6F1, PROKR2, HLCS, NDUFA9, ZNF143, RELCH, CCDC28B, TF, GDNF, TLN1, RAD51, ANO2, KAT7, TMED8, ZNF438, CDK10, RPAP1, PRDM2, CACNA1I, NBL1, YJU2B, OTUD6B, HLA-DOA, P3H1, MGMT, ACTMAP, AKAP3, PTPN2, ADAR, MAFG, AZIN1, GRHL3, RDM1, KIF1A, PEX5, RINT1, LCE4A, PTPN3, SETD1A, DMAC2L, AP4M1, XRRA1, MTHFS, SLC25A16, DNHD1, GRPEL1, CCDC126, AQP2, MICB, BTN3A2, OBI1, MFN1, GSTT1, PTPDC1, GNL2, TPGS2, C1QTNF1, HFE, TNS3, USP12, ZNF638, ATXN1, SNX11, DPP6, ELP1, TMEM64, ZNF33A, TRIM7, PGCKA1, SSR3, PLD3, PLA2G4D, ELAC2, ANGPTL6, GSTM1, UBE2H, ZNF84, PCDH12, PRKCB, CACNG7, KDM3B, PNPLA1, S100A13, LRRC45, KIAA0513, ADGRE2, C19orf18, SRR, COL15A1, PDCD4, TAP2, RPRD2, ZNF586, FLCN, ZNF230, WDR37, OXA1L, CYB5R3, UBE2G1, VAMP4, LY86, MPHOSPH6, PLA2G5, GPR35, ZNF264, AP1S1, RAB31, CLPTM1L, OSBPL8, SIGLEC5, ZNF502, TMCC3, POC1B, IRGC, EIF5, PSTK, FCGR2A, HPS1, SP110, LILRB4, ADAMTS9, PUS3, OR6S1, ANXA5, ST6GAL1, AKAP13, COX6B1, ORC2, VWCE, SLC39A7, TRMT13, IL26, FAHD1, UBE2V1, KCNC4, GLIPR1L1, PPP1R11, ZNHIT3, TLR2, KREMEN2, DRC8, CD300E, SLC39A14, SF3A1, ZXDC, PHYHIP, LYRM4, EBPL, LRRFIP2, TNN, RC3H1, SAR1A, RALB, TMEM230, TNNT2, SUPT4H1, C2, TRPM1, PIDD1, RNPEPL1, TTLL1, CEND1, HLA-DQA2, RMC1, PIGZ, LCMT1, KDM1B, RAPGEFL1, HDDC3, ACTR1A, WSB2, PAX8, DIRAS2, SDAD1, SKIC2, UTRN, RRP12, SMAD2, RNF7, ETNK2, TUBB2A, SOCS4, PTPRG, RNF19A, AMOTL2, DHX36, TM7SF3, RRM2, PIMREG, UGDH, BRWD1, SLC22A5, B3GALT1, C9orf152, LOXL2, FBXO6, PLA2G4C, CCM2, SIK2, KIFC2, DIPK1C, USP5, MFSD2A, CLYBL, RAB28, GARIN6, SETD5, RNF19B, THOC6, NANOS2, CNOT1, ERO1A, PDHX, WDR70, INF2, ANKRD11, TAF6, ILRUN, MAGI1, ADI1, RNF144B, TNFRSF10D, STOX1, PIP4K2A, EPHA5, OR10A3, SYDE1, PDCD2, NME6, MYO1E, TNFRSF19, TBX3, IMMT, MORN3, MAP3K2, POLR1E, ANKFN1, DPEP2, PITPNC1, FOXN3, BEND6, VPS13A, RPL13, COG4, CEPT1, PYM1, ACADS, MYH1, SPG7, PIEZO2, MLH3, ACADVL, ZFP57, TIMM10, FKBP5, IL21R, GP6, XRCC3, BAZ1A, ZNF524, AMDHD1, C17orf75, MYH11, RTN2, TMF1, NME7, OR2AG1, ZNF266, CAB39, MAP3K8, CHI3L2, ARHGAP8, NHERF1, MRO, SLCO2A1, FGD2, ZSWIM4, RNF10, TBC1D4, PLIN2, TRAPPC12, CUX1, WDR48, KLHL9, TST, FOXJ1, ZBTB1, SERPINB8, CCDC88B, ZNF83, ECHDC3, HECTD2, IL6, SSTR2, SPATA20, GNA12, IRS2, C1QTNF4, PPA2, ABCA1, MDM4, BLNK, SH3YL1, SLPI, RIPK4, GAREM1, OCIAD2, COMMD5, OGFRL1, MTHFD1L, FCHSD2, TAS1R1, USP32, TRPV6, NFASC, ATF5, LRRC61, DOCK10, OXCT2, ALDH3A1, ZPBP2, TRPC4AP, CCNB1IP1, PFKP, SLC26A8, MRPL30, NMNAT3, ABRAXAS2, DNAJB14, PPDPF, B3GLCT, STMN4, HNRNPAB, USP20, C11orf21, AIFM2, PAX6, SLC44A5, KIF16B, CXCR2, GP2, CD109, GRIN2D, SH3GL2, UBTF, HLA-DMA, CDCP1, NIPA2, TMEM50A, BFSP2, HEBP2, ZACN, NUCKS1, CMTM6, LRRC37B, SH3TC1, KCTD7, PRKCD, RRN3, KIR3DL2, SIRAL2, GLTP, SEC31A, CHML, CADPS, PANK2, C9orf43, VPS13B, NAPG, TTC3, ARSI, SMPDL3B, TFEB, ATP5IF1, PGAP6, SCN1B, ZSWIM6, FAAH, CA12, GBA3, KLHL27, SIRPB1, CRYBB2, AIF1L, MRPL43, PDGFB, TBC1D7, KIF1B, SGSM2, ZFP14, ASCC1, CAVIN2, ABLIM2, ZNF165, NCOA1, SFI1, GAPDHS, TNFRSF8, PCSK4, WDR88, AGGF1, OPA1, PRR15, ENDOG, PNN, TMEM156, FOXRED2, SRSF3, LINS1, PELP1, TMED6, TBCA, MAX, FNDC3B, ZFHX4, KIF2B, SPX, IBA57, CLIC6, SLC18B1, LRRC8C, TMC6, TP53I11, CD69, PHTF1, HAS2, BCAT1, THAP6, TGFBRAP1, ELOVL5, CPSF1, CNR1, CETP, TRAPPC2L, TNFRSF10A, PPP4R4, RABGAP1L, COX17, CDA, HP1BP3, GLP2R, UNC13B, AKAP8L, MTERF1, TMEM185B, SH3GLB2, COA1, MMUT, PKHD1L1, ZNF618, FSD1, MBTPS1, PSMD3, GGCX, CAMKMT, NXPE3, UGT2B7, HCLS1, CST2, ZNF644, CKLF, SLC7A7, RBM6, HDDC2, PLEKHA8, SMU1, LARGE2, RYBP, ANKDD1A, RAD18, RHBDD1, TUSC2, PNMA1, NKD1, RAPGEF1, CSNK1E, ZNF85, INMT, WDR18, FOXP1, PTGIS, SLAMF9, HACD4, MRPL19, ZNG1A, CBX8, AP1B1, ERMAP, GLMP, CENPP, NUCB2, NDUFB10, RSU1, CYP24A1, TRIM6, SUPT3H, KAT6A, CLCA2, JPH3, FOXI1, RRM2B, SERPINA1, C7orf25, ADAMTS1, NELFCD, TLE6, MEGF9, IPO5, ACBD3, GLIS3, SF1, MKNK2, RAMP1, NDUFV3, CRIPT, NAGK, CEP89, CDK5RAP2, CELF4, ZNF224, SCRN2, CLEC16A, POFUT3, GIMAP8, PCNP, IL16, DHX57, CPA4, UBXN11, APOBEC2, TMOD1, BPGM, MAST1, C1orf115, DDX52, HADHA, ODR4, HSPA1L, ARHGEF19, PLOD3, PDZRN3, CLEC2B, PEX11A, NDN, ARHGEF5, TCF19, WHAMM, IFT54, NTAQ1, FOXRED1, SNX16, BPTF, IL10RB, FBXO36, CBS, TMTC4, DUSP4, NEUROG1, SFT2D1, TECPR2, POPDC2, GAS7, ATP6V0E2, OR8U3, ZNF282, RDH10, TMEM8B, PGLYRP2, KIAA0040, HAO2, NRN1, IL20RB, GBP3, APEX1, TAGAP, ZNF365, CGAS, NME1, NRP2, LY6G6C, NDUFS5, MRPS9, FCAMR, TRPT1, RNF175, MGP, RNF166, ADAMTS15, STRC, IRAK1BP1, COMMD2, CD22, HPGD, SLC49A3, PCBP3, NSUN6, NAA35, FBXL6, BAMBI, NUTM2A, ADH6, PRPF6, DNASE1L3, SSPN, GTF2A1, EHD4, GBP1, PGGHG, GATAD1, SLC12A6, LRRC1, ORAI1, FBXL7, CRAT, SLC10A6, RESF1, B4GALT1, SLC35F3, MSLN, SYNPO, JCAD, FFAR1, GFM1, BCL2L13, UBE2I, NXT1, SLFNL1, TRIM5, ACTN1, CIB2, PLAT, NQO2, CYP4F2, DCLRE1B, ARNT, ZFP28, CHN2, PRICKLE1, AHCYL1, UHMK1, SRGAP3, VWA2, SRSF4, GM2A, COLEC12, SORCS2, ARK2N, USP6NL, HLA-B, RARRES2, SPINT2, MRPL21, WFDC3, CRYZ, TAF11, DCLK2, MTHFSD, FSCB, TNFRSF25, B3GALNT2, NLRP2, ADAM11, ALDH8A1, SAMSN1, MAPK9, CAMKK2, NEK6, TSPAN4, OSCP1, CCND1, PKD1L2, ADAM21, RPL14, GPBP1L1, CAV2, AKIP1, PSMD1, TUBB2B, DNAI3, BUB3, ZNF213, P4HA2, NEXN, NOM1, LMF1, USP36, SFRP1, DHX32, ST3GAL4, RNF8, PICK1, CCDC174, NAT2, OSBPL10, ARRB2, NDUFA3, FZD1, PIP4P1, KLRC2, SLC37A1, ICA1, MNMIP1, LAPTM4A, SLC35F5, LHFPL6, MICAL2, ZNF93, TMBIM1, HCFC1R1, NPEPL1, FOXA1, ROR2, CEACAM21, HPF1, ZNF791, TIPRL, CRYBB3, UBE2G2, TPCN1, HIGD2B, HLA-DQA1, PATJ, PRR4, EEF1D, ANXA7, GNAS, MAF, ASRGL1, ZNF37A, S100A10, CHURC1, NFYC, ALG6, SCGB3A1, PLCB1, TRIM44, ATP6V1E2, RANBP2, PTPRD, KCNK12, FAM234B, EIF4A3, HDC, TLCD4, ZRANB1, SULT2A1, POLR3G, PDAP1, LURAP1L, ANO7, HSPA1B, ASB2, MFSD12, METTL4, FCRL4, ASB6, KCNG4, CUTA, INPP1, GNRHR, RAB35, GLDN, PMF1, AADAT, ORMDL3, EIF2S1, GMCL1, ZNF215, SBDS, FRRS1, SNRNP40, SLC25A25, TEX14, TAPBP, PEX6, S100Z, PACSIN2, ERCC1, SMARCA2, KRTAP1-5, SPRYD4, ZNF407, CTSS, PAX3, HELB, RAB40B, ADAMTSL1, TMEM60, MPG, PIK3R1, EIF3C, MED6, PHACTR4, NEO1, ITIH5, ZNF160, GPR37, ADCY3, WDFY4, SNX2, FTSJ3, RBM27, DXO, MTUS1, TKT, TRIR, SLIRP, POMP, ARHGEF10, C2CD5, TDRD9, CCDC86, ACAD11, CELA3B, POLR1H, TESK2, PPFIA1, CENPK, ADAM15, MTG2, EIF3B, PRIMPOL, COQ5, OTUB2, CPNE1, RNPEP, CHODL, KDM4C, MORC3, NIPAL3, MAP2K1, BMP1, PLTP, METTL27, KTN1, MTFR1, MRM2, LRRC8B, TSPAN14, NCF4, ADCK1, NEDD4L, HIBADH, PRH2, ERGIC1, CPEB4, APIP, NPM1, FSIP1, MRGPRF, BMAL1, SMG7, ITK, BNIPL, IRF5, LMX1B, ATP13A1, ZSCAN29, SOX6, MSH5, MAD1L1, RPP40, CAPN12, CEP164, DEFA4, MRPL14, ABHD4, F2RL3, INO80C, LILRB3, CUEDC1, SLC71A2, NETO1, RIMBP2, MYEOV, SS18, PLA2G2E, TRIM63, CLDN15, PMCH, NVL, SEMA6B, TBC1D14, KLRC4, ZNF17, C4A, AKAP1, AQP6, ARHGEF15, ASH2L, BTN3A3, TCP11L1, STK25, PFAS, SYCP1, CELF2, GPR171, IREB2, DENND1A, ATP6V0A2, MGA, SPIC, CAST, STUM, SFXN2, ASL, PPIL3, SPON2, VPS13D, GTF3C5, NR2F6, TARS3, KRT38, REEP5, HOXD10, KCNK17, LRIT1, MAS1L, FYN, GAA, NAGPA, CARD8, GCLM, SLC1A4, MB21D2, CLIC4, SLC24A5, PBX1, NID2, ZNF532, GJC2, ZNF384, SYT2, CEP350, ZNF695, TXN2, RILP, SLC50A1, FBXO28, AXIN1, ZBTB16, BMP8B, VLDLR, GMPR, EPHB2, WDR41, PITPNB, UBAP2L, TUBB6, NAGA, RSPH9, SOD2, PARS2, WDR73, XKR6, GHRL, ANKRD26, RDH5, TNS2, SC5D, PM20D2, POLL, HTR2B, TTC23, TREM1, SERPINF1, TTC28, HCRTR2, OLA1, ZNF593, C9orf78, MCAT, NUDCD1, CHPT1, HLA-DQB2, MICU1, HROB, WFDC5, HOXA13, INTS12, EHBP1L1, GRIK1, EPDR1, MYSM1, ZNF132, SLC2A8, DNAJC15, TMEM51, ENTPD4, RFK, TIMM10B, HSF2BP, ARMC8, ORC3, SIRPA, MASTL, ZNF436, COL4A4, CHKA, HNF1B, ZNF493, CDH18, SERTAD4, JADE2, UST, CASP9, ZMYND8, CCNDBP1, STIM2, SEMA4D, RCN3, ACP5, ZNF212, XKR9, KIF13B, DTWD2, PHACTR1, ZFAND5, KRTAP3-2, HOGA1, UNC5B, DNAH7, DDX1, FOXC1, LAMB1, SURF1, ART4, SPATA9, YEATS4, RBCK1, CMPK1, ANKEF1, ABCC3, SMC1B, SYNJ1, CACUL1, TMEM106A, ESRRG, ABTB2, C1orf198, CFL2, CILK1, PPP3R1, DYRK2, NLRC4, RMI2, RAB11FIP2, NME4, RMP64, HS2ST1, QRSL1, ILF2, CACNA1E, CLSTN2, CCDC107, MRPS21, DAAM1, ABCF1, LDLRAD3, PITPNA, ZNF473, SLC25A29, TUBB1, OR6M1, KLRG1, TMC5, VSIR, AHI1, CNR2, SLC27A5, SULF2, TRIM47, MTX1, CSTB, MLYCD, CZIB, SMCO4, FBXW5, PAF1, PTTG1IP, PXYLP1, CDH23, TSPAN3, NAT14, ZKSCAN2, FRAS1, SYNGR1, ZFP30, MFAP3L, VKORC1, NRXN3, TK2, RCSD1, VAV3, LTB4R2, RCOR1, GOLGA4, TRMT10B, SCRT2, RPS16, ALK, AIPL1, SERAC1, DAXX, PIGN, TPD52L1, PKNOX2, P2RX4, JAKMIP3, PPP1R13L, LGALS9, VPS50, GPD1L, MCM9, DAP, A4GALT, THAP5, COL4A3, SELENOW, COLEC10, RBM33, GPR18, CDKL3, SERPINA5, GSTA4, SIX3, TRIM58, EIF3J, RBPJ, MAEA, TTLL12, EPS15L1, CD247, TICAM2, FOXF2, MYH9, SMIM19, MCM3AP, PRDM12, MYO1H, MYBPC1, GALNT14, CKAP4, ZBTB4, SHCBP1L, IFT38, SRGAP1, ZNF44, KRABD3, NEIL3, ABHD12, VAMP1, DDX27, WNK1, GSDME, EIPR1, RNF144A, HNRNPH1, GUSB, HYCC1, CEP170, IFI27L1, ALX3, MPIG6B, KIR2DL4, PAQR4, WDR53, KDELR2, PRLR, MYRFL, RORA, BTNL9, CCDC34, ROR1, RELN, SZRD1, ZMYND12, ZKSCAN7, UBL3, PRTG, STXBP2, LARP6, C10orf88, SERGEF, ACTA2, FAM219A, RPL37, PRIMA1, ENTPD5, SASH1, PANX1, ZFYVE28, ATP9B, SLC12A7, RGS12, RIOK1, SVBP, PARD3B, AGA, MYO15B, PAM, APAF1, ZNF292, APOBEC3D, CPNE7, PSORS1C1, KCNH1, RBM43, SHANK1, OAZ3, TBC1D5, SUCNR1, STK39, SNX7, EPB41, RPL12, NT5DC2, IL19, PRDM16, TRAPPC4, MBD1, PLAAT3, SCPEP1, PROCR, PTPA, ZFR2, ADAMTS5, IP6K2, ZNF580, KIR3DL1, DAPK1, ITPA, TYROBP, ESRP1, TIMM17A, IKZF1, RPS6KB2, ZNF25, RAG1, SDHA
